Gene lists read by software from the paper's tables and supplementary files (Rummagene). Names were converted to human gene symbols, whatever the organism studied; row order is not kept.

Genes (17): PAX6 VIM GDF3 AFP GAPDH SOX1 LIN28A POU5F1 SOX2 RUNX1 NANOG EMP1 SOX17 GATA6 DNMT3B GATA4 NES
Column: pone.0048699.s005.doc-0-gene
Caption: the annealing temperature at 57°C. Primer sequences used in this study are summarized in **Table S1**  Primers for RT-PCR analyses.(DOC)  Click here for additional data file

Paper: PMC3493587
